Paper: PMC10789772
Gene lists read by software from the paper's tables and supplementary files (Rummagene). Names were converted to human gene symbols, whatever the organism studied; row order is not kept.

Column: 41467_2023_44217_MOESM1_ESM.pdf-5-KHDRBS1
Genes (19): ADAR, ALG13, ASAP2, C3, DCD, EEF1A1, EWSR1, FLG, H3-3A, HNRNPA2B1, HNRNPC, HNRNPL, IRAG2, JUP, KPLCE, KPRP, PPP6R2, THOC1, THOC2

Column: 41467_2023_44217_MOESM1_ESM.pdf-7-ILFC3o_n2trol; 41467_2023_44217_MOESM1_ESM.pdf-7-CIP29_C2ontrol
Genes (5): DDX39B, HNRNPM, ILF3, RUVBL1, SARNP

Column: 41467_2023_44217_MOESM1_ESM.pdf-18-Unnamed_1
Genes (38): ACOT2, AKAP9, ARF4, BDP1, CCT3, CEP152, CLTC, CTSD, EEF1D, EPPK1, FBLL1, HNRNPCL4, HSPA1B, IGLL5, LYZ, MACROH2A1, MATR3, P2RX3, PABPC1, PFKP, POLR2A, POLR2E, PRDX1, PRSS3, PSMA8, PSMC6, PSMD1, PSMD13, RALYL, SAC3D1, SRSF3, SSBP1, TAF15, THOC1, THOC2, THOC7, TPM3, TPT1

Column: 41467_2023_44217_MOESM1_ESM.pdf-19-RAPH1
Genes (44): A2ML1, ALYREF, ANXA2, ATP5F1B, CCAR2, CCT2, CFL1, CFTR, CSDC2, DARS1, DPYSL5, EIF4G1, EIF5A, ENO3, EZR, GABARAPL2, GGCT, GSDMA, HNRNPD, HSPA8, IDH3A, KIF3C, LDHB, LGALS3, LMNB1, LTF, NAP1L1, NME1, PA2G4, PPIA, PPIE, PSMA4, PSMC5, PSMD11, RPS15A, SELENBP1, SERPINB4, SLC25A3, SRSF2, SRSF9, THOC3, THOC5, TMPRSS13, TRAP1

Column: 41467_2023_44217_MOESM1_ESM.pdf-20-UBB
Genes (42): ACTL6A, AKAP8, ARG1, ATP5F1A, AZGP1, BAG2, BLMH, CAT, CD2BP2, DNAJA2, EEF1G, EIF3G, ENO1, FBL, H1-0, H1-4, H1-5, H2AC11, H2AZ1, H3-3B, HSP90AA1, HSP90AB1, HSPA5, HSPA6, HSPB1, HSPD1, KLK10, LAP3, LMNA, MIF, NPM1, PDYN, PRDX6, PRPF6, RTN3, S100A9, SERPINB3, SLC25A6, SMC2, TGM1, TPR, TRMU

Column: 41467_2023_44217_MOESM1_ESM.pdf-21-LCN1
Genes (44): AHNAK, C1QBP, CDSN, CSE1L, CST6, CTH, DNAJA1, DSC1, DSG1, ECM1, EIF4A1, HAL, HNRNPF, HNRNPH3, HNRNPUL2, HSPA9, LGALS7, LMNB2, MAP1B, ME1, NCBP1, NCBP3, NONO, PCBP1, PKP1, PLCD1, PRDX2, PSMC1, PSMC2, PSMC4, PSMD2, RCN1, SAFB, SERPINB5, SF3A3, SFN, SNRPD3, TCHH, TGM3, TRDN, TRIM28, TUBA4A, TUBB3, YWHAB

Column: 41467_2023_44217_MOESM1_ESM.pdf-22-HSPA1L
Genes (29): ASPRV1, C19orf18, CBLN4, CPA5, DMKN, DNAAF5, DSG4, HEPHL1, HSPB8, LRRC15, NCCRP1, NLRC4, PADI1, PCID2, PKP3, POF1B, PSAT1, RALY, RBBP7, S100A16, SERPINB12, SHROOM3, SRRT, TERF2IP, THOC6, THOC7, TUBB2B, UTS2, VSIG8

Column: 41467_2023_44217_MOESM1_ESM.pdf-31-Name
Genes (9): CENPA, CHEK1, E2F8, JPT1, MCM2, MT2A, PGK1, PLP2, PRC1
